Source: Rummagene, which extracts columns of genes from supplementary tables. Genes are given as human symbols even where the study used another organism, and not in the table's order.

Genes (49): ANKK1, AREL1, CCDC71, CDH9, CELF4, CHD6, CTNND1, DLST, DRD2, EMILIN3, EP300, FRAT2, GOLGA1, HARS1, HARS2, HLA-B, KLC1, LRFN5, MARK3, MLEC, MYBPC3, NDUFAF3, NEGR1, PBRM1, PCDHA1, PCDHA2, PCDHA3, PFDN1, RAB27B, RABGAP1, RANGAP1, RERE, RFTN2, RHOA, SLC39A13, SLC4A9, SORCS3, SPPL3, TBCA, TMEM106B, TMEM161B, XRCC3, ZC3H7B, ZDHHC21, ZFYVE21, ZMAT2, ZNF197, ZNF445, ZNF638
Column: 41588_2023_Article_1596.nxml-Table_1-Genea

Genes (11): ASCC3, DPP4, GCG, GRIK2, MCHR2, PSMD14, RBMS1, SIM1, SLC4A10, TANK, TBR1
Column: 41588_2023_1596_MOESM4_ESM.xlsx-ST3_Colocalisation_results-Supplementary_Table_3_Colocalisation_of_genes_at_2q24_2_and_6q16_2_locus; 41588_2023_1596_MOESM4_ESM.xlsx-ST3_Colocalisation_results-Unnamed_1

Genes (261): ACADS, ACVR1B, ADARB1, AMT, ANKK1, ANKRD44, AREL1, ARFGEF2, ARIH2, ASCC3, ATP23, AVIL, B3GLCT, B4GALNT4, BAG5, BAK1, BEND4, BTN2A1, BTN2A2, BTN3A1, BTN3A2, BTN3A3, C4A, CC2D1B, CCDC175, CD14, CD40, CDH13, CDH6, CHMP3, CKB, CLP1, CMPK1, COMTD1, COP1, CSDC2, CSE1L, CTC1, CTSC, CTSW, CTTNBP2, CYP27B1, DAG1, DALRD3, DCC, DDX27, DENND1B, DHX38, DIMT1, DLST, DNAJB7, DNAJC24, DND1, DRD2, DUSP29, DYSF, EEF1AKMT3, EIF5, EMILIN3, ENTREP2, EP300, ESR2, FADS1, FADS2, FADS3, FAM120A, FAM120AOS, FAM216A, FARP1, FEN1, FES, FKBP9, FLT1, FURIN, GALNT2, GLTP, GMPPB, GPN3, GPR155, GPX1, GRK4, H2BC12, H2BC13, H3C12, H4C13, HARS2, HLA-A, HLA-B, HLA-C, HMGN4, HSBP1L1, HTT, IHO1, IK, INKA1, IP6K1, IP6K3, ITPR3, JKAMP, KCNG2, KCNJ13, KIAA1143, KIF2A, KLC1, KLHDC8B, L3MBTL2, LIN28B, LPIN3, LRFN5, LSAMP, LTBP3, MARCHF9, MARK3, MED19, MEI1, METTL1, METTL9, MLF1, MPPED2, MRPS22, MSANTD1, MTHFD1, MYO6, MYRF, MYRIP, NAA11, NARF, NCKIPSD, NDUFA2, NEGR1, NICN1, NPIPB3, NRDC, NUDT21, NXPE3, OR2B8, P4HTM, PAQR3, PCDHA1, PCDHA10, PCDHA11, PCDHA13, PCDHA2, PCDHA3, PCDHA4, PCDHA5, PCDHA7, PCDHA8, PCDHA9, PCDHAC1, PCDHAC2, PDZK1IP1, PHF2, PI3, PLCE1, PLCL1, PMFBP1, PMM1, POFUT2, POLI, POLR3H, PPTC7, PRSS16, PSMB8, PTCH1, QRICH1, RAB27B, RAB3B, RALGPS1, RANGAP1, RASGRP1, RBM12B, RBM6, RERE, RFTN2, RHOA, RNF123, RP9, RPS6KL1, RSRC1, RTN1, SAMD3, SAMD5, SAMD8, SCRN3, SELENOH, SEMA6D, SENP6, SENP7, SERPING1, SF3B1, SLC30A9, SLC4A9, SLC68A1, SLPI, SNCA, SNORC, SPPL3, SRA1, STAB1, STK24, STMP1, SUFU, SYNE2, SYTL2, TAL1, TANK, TCAIM, TCTN1, TEF, TIMM10, TKT, TLR4, TMA7, TMCO6, TMEM106B, TMEM161B, TMEM200A, TMEM258, TMEM42, TREX1, TRIM27, TRIM38, TRIM8, TSFM, TTC12, UBE3B, USP19, USP4, VAMP2, VARS2, VDAC2, VWDE, WBP1L, WDR55, WDR6, XPNPEP3, YLPM1, ZDHHC21, ZDHHC5, ZFP57, ZKSCAN3, ZKSCAN7, ZMAT2, ZMYND8, ZNF154, ZNF165, ZNF184, ZNF197, ZNF322, ZNF391, ZNF445, ZNF501, ZNF502, ZNF638, ZNF660, ZNF804A, ZSCAN23, ZSCAN26, ZSCAN31, ZSCAN9
Column: 41588_2023_1596_MOESM4_ESM.xlsx-ST6_Ancestry-specific_eQTLpQTL-Unnamed_2

Genes (356): ABHD16A, ACADS, ACVRL1, ACYP1, ADARB2, AKAP9, AMT, ANKHD1, ANKK1, ANKRD44, APBB3, APEH, AREL1, ARHGAP9, ASCC3, ASTN1, ATP5MK, ATP6V1G2, ATXN1, B3GLCT, B4GALNT4, BAG5, BAG6, BATF, BEND4, BSN, BTN1A1, BTN2A1, BTN2A2, BTN3A1, BTN3A2, BTN3A3, C1QTNF4, C3orf62, C4B, CACNA1E, CCDC175, CCDC71, CCDC92, CCHCR1, CD14, CD276, CD40, CDH13, CDH9, CELF4, CENPL, CHADL, CHD6, CHMP3, CHRNB1, CKB, CLOCK, CLP1, CNOT12, COP1, COQ3, CRB1, CRH, CSE1L, CSKMT, CSTPP1, CTDP1, CTNND1, CTTNBP2, CYP7B1, DAG1, DALRD3, DCAF4L1, DCC, DCP2, DDAH2, DDR1, DDX27, DDX39B, DDX6, DENND1B, DHX38, DLST, DNAJC24, DRD2, DYNLT5, DYSF, EIF4E3, EIF4H, EMILIN3, EP300, ESR2, ETFDH, FADS1, FADS2, FADS3, FAHD2B, FAM120A, FAM120AOS, FAM180B, FAM220A, FANCL, FARP1, FBXL17, FBXO10, FCF1, FEN1, FES, FLOT1, FRAT2, FURIN, GALNT2, GIGYF2, GLT8D1, GLYCTK, GMPPB, GNL3, GOLGA1, GPR27, GPX1, GRIA1, GRK4, GRM5, GSDME, GTF2H4, H1-5, H2AC15, H2AC6, H2BC15, H2BC17, H3C2, H4C13, H4C4, HACE1, HARS1, HARS2, HFE, HLA-B, HLA-C, HLA-DOA, HMGN4, HSDL2, HSPA1A, HSPA1L, HSPA2, IER3, IGSF6, IK, INAFM1, INPP5B, INSYN1, IST1, ITPR3, JKAMP, KCNG2, KCNJ13, KIAA1143, KLC1, KLF7, KLHDC8B, L3MBTL2, LAMB2, LIN28B, LPXN, LRFN5, LY6G5C, LY6G6C, MARK3, METTL9, MFAP3L, MFF, MICA, MICB, MIER1, MLEC, MLF1, MMAB, MPIG6B, MRPS33, MRTFA, MSH5, MTCH2, MTHFD1, MYBPC3, MYO18A, NDUFA2, NDUFAF3, NEGR1, NEK4, NEK6, NICN1, NKAPL, NLGN1, NRDC, NT5C2, NT5DC2, OLFM4, OPN3, OR2B8, OSBPL3, OTOA, P4HTM, PACRG, PAX6, PBRM1, PCDHA1, PCDHA10, PCDHA13, PCDHA2, PCDHA3, PCDHA4, PCDHA5, PCDHA7, PCDHA8, PCDHAC1, PCDHB13, PCMTD1, PEBP1, PFDN1, PGBD1, PLCB3, PLEKHB1, PMFBP1, POC1A, POGZ, POLI, POLR1E, POU5F2, PPP1R18, PPP3CC, PPP6C, PRKAR2A, PRKN, PROX2, PRR16, PRRC2A, PRSS16, PSMB4, PSMB7, PSMC3, PSORS1C2, PTBP2, PTCH1, PTGIS, PTPMT1, PXDNL, QRICH1, RAB27B, RABEPK, RABGAP1, RALGPS1, RANGAP1, RAPSN, RASGRP1, RBM26, RBX1, RCC1L, RCN1, RERE, RFTN2, RHOA, RILPL1, RNF34, RPRD1B, RPS6KL1, RTN1, RYBP, SCAI, SCRN3, SDK1, SELENBP1, SELENOH, SEMA3G, SERPING1, SF3B1, SGIP1, SHISA9, SLC12A5, SLC25A17, SLC29A3, SLC30A9, SLC39A13, SLC4A9, SLIT1, SORBS3, SORCS3, SPCS1, SPPL3, SRA1, ST13, STAU1, STK24, SUDS3, SYNE2, TAL1, TBCA, TCAIM, TCTA, TEC, THAP5, TKT, TLR4, TMCO6, TMEM106B, TMEM161B, TMEM165, TMEM258, TMEM33, TMEM42, TMX2, TP53I11, TRAF3, TRIAP1, TRIM8, TRMT61A, TSKU, TXNDC12, UBA7, UNC119B, UQCC5, USP15, USP4, VAMP2, VARS2, VDAC2, VWA7, WDR55, WDR82, XPNPEP3, XRCC3, YLPM1, ZBTB12, ZC3H7B, ZDHHC21, ZDHHC5, ZFYVE21, ZKSCAN3, ZKSCAN4, ZKSCAN7, ZKSCAN8, ZMAT2, ZMYND8, ZNF165, ZNF184, ZNF197, ZNF391, ZNF445, ZNF501, ZNF502, ZNF638, ZNF660, ZNF684, ZNF852, ZNFX1, ZSCAN12, ZSCAN16, ZSCAN23, ZSCAN26, ZSCAN31, ZSCAN9
Column: 41588_2023_1596_MOESM4_ESM.xlsx-ST11_TWAS-Supplementary_Table_11_Comparison_of_the_current_TWAS_with_previous_TWASs_of_MD

Genes (711): AADAT, ABCA12, ABHD11, ABHD16A, ABT1, ACADS, ACO2, ACP2, ACTR5, ACVR1B, ACYP1, ADARB1, ADAT2, ADGRD2, ADSL, AGBL2, AGBL4, AIG1, AKAP9, AMBRA1, AMN, AMT, ANGPTL2, ANKHD1, ANKHD1-EIF4EBP3, ANKK1, ANKRD13A, ANKRD44, APBB3, ARB2A, AREL1, ARFGAP2, ARHGAP9, ARIH2, ARL14EP, ARL3, ARPC3, ARPC5L, AS3MT, ASCC3, ASIC2, ASTN1, ASTN2, ATAT1, ATG16L1, ATP13A4, ATP2A2, ATP5MK, ATP6V1G2, ATXN1, B3GLCT, BAG5, BAG6, BAIAP2, BAK1, BEND4, BMERB1, BOLL, BORCS7, BRINP2, BSN, BTBD18, BTN1A1, BTN2A1, BTN2A2, BTN3A1, BTN3A2, BTN3A3, C12orf43, C1QTNF4, C2orf66, C3orf62, C4B, C6orf15, CABP1, CACNA1E, CACNA2D1, CALHM2, CAMKK2, CC2D1B, CC2D2A, CCDC71, CCDC73, CCDC92, CCHCR1, CD14, CD276, CD40, CD8A, CDC42BPB, CDCA7, CDH13, CDH22, CDH9, CDSN, CELF1, CELF2, CELF4, CELSR3, CENPM, CES5A, CHADL, CHD6, CHMP3, CIAO2A, CIMIP7, CIRSR, CKAP5, CKB, CLOCK, CLP1, CNMD, CNNM2, CNOT12, CNTF, CNTLN, CNTN5, CNTNAP5, COA8, COL7A1, COP1, COQ10B, COQ5, COQ8A, CRB1, CRH, CSDC2, CSTPP1, CTDP1, CTNNA3, CTNND1, CTSC, CTTNBP2, CXXC5, CYP17A1, CYP2D6, CYP7B1, CYSTM1, DAAM1, DAG1, DAGLA, DALRD3, DAND5, DCAF4L1, DCC, DCDC1, DCDC2, DDAH2, DDB2, DDR1, DDX27, DDX39B, DDX6, DENND1A, DENND1B, DEPDC7, DESI1, DGKZ, DLST, DNAH1, DNAJC24, DND1, DRD2, DYNLL1, DYNLT5, DYSF, DZIP1, DZIP3, EFHD1, EIF3M, EIF4EBP3, EIF4H, EIF5, ELAVL2, ELAVL4, ELP4, EMILIN3, EP300, EPS15, ERBB4, ESR1, ESR2, ETFDH, EVX2, EXOC3L4, EYA2, F2, FADS1, FADS2, FADS3, FAHD2B, FAM110B, FAM120A, FAM120AOS, FAM180B, FAM220A, FANCL, FARP1, FBXL17, FBXO10, FCF1, FEN1, FES, FHIT, FLOT1, FNBP4, FOLH1, FRAT2, FURIN, GALNT2, GATC, GFM1, GIGYF2, GIT2, GKAP1, GLIS3, GLT8D1, GLTP, GLYCTK, GMPPB, GNAO1, GNE, GNL3, GOLGA1, GPC6, GPN3, GPR155, GPR26, GPX1, GRIA1, GRIK2, GRIK5, GRK4, GRM5, GRM8, GSDME, GTF2H4, GTF2IRD1, GUCA1C, H1-5, H2AC11, H2AC12, H2AC13, H2AC14, H2AC15, H2AC16, H2AC17, H2AC6, H2BC11, H2BC12, H2BC13, H2BC14, H2BC15, H2BC17, H2BC6, H2BC7, H3C10, H3C11, H3C12, H3C2, H4C11, H4C12, H4C13, H4C4, H4C9, HACE1, HARS1, HARS2, HBEGF, HFE, HLA-B, HLA-C, HMGN4, HOXD11, HOXD12, HOXD13, HS6ST3, HSDL2, HSPA2, HSPD1, HSPE1, HSPE1-MOB4, HTT, HVCN1, HYAL3, IER3, IFT81, IGIP, IGSF6, IHO1, IK, IMMT, INA, INAFM1, INPP5B, INSYN1, KBTBD4, KCNG2, KCNJ13, KDM3A, KDM4B, KDM6B, KIAA0825, KIAA1143, KIF15, KIF26A, KLC1, KLF7, KLHDC8B, KMT2A, L3MBTL2, LAMB2, LHX2, LIN28B, LIN52, LMTK1, LNPK, LOC107984365, LPIN3, LPXN, LRFN5, LRP1B, LRP4, LRPAP1, LRRC53, LSAMP, LST1, LUZP2, LXN, LY6G5C, LY6G6C, MAD1L1, MADD, MAFK, MAML3, MANEA, MARK3, MARS2, MCEE, MCHR1, MCHR2, MCTP1, MED19, MEF2C, MEI1, MELK, METTL9, MFAP3L, MICA, MICB, MIER1, MINDY4B, MLEC, MLF1, MLH3, MMAB, MOB4, MPIG6B, MPPED2, MR1, MRM2, MRPS33, MRTFA, MSANTD1, MSH5, MSI1, MST1, MTCH2, MTCL2, MTHFD1, MYBPC3, MYH15, MYO18A, MYRF, MYT1L, MZB1, NAA11, NAGA, NCKIPSD, NCOA5, NCOR2, NDFIP2, NDUFA2, NDUFAF3, NDUFS3, NEGR1, NEK4, NEK6, NFIX, NFKBIL1, NGEF, NICN1, NISCH, NKAPL, NOLC1, NOX4, NPIPA1, NPIPA2, NPIPA5, NPIPB4, NR1H3, NR2F1, NR3C1, NR5A1, NRDC, NRG2, NRXN1, NT5C2, NT5DC2, NTRK2, NUFIP2, NUP160, OLA1, OLFM4, OPA1, OPALIN, OR12D3, OR2B2, OR2B8, OR4B1, OR4C3, OR4C5, OR4S1, OR4X1, OR5AK2, OR5B17, OR9Q1, OTOA, OTX2, P2RX4, P2RX7, P4HTM, PACRG, PACSIN3, PALS2, PARK7, PARN, PAX5, PAX6, PBRM1, PBX3, PCDH8, PCDH9, PCDHA1, PCDHA10, PCDHA11, PCDHA12, PCDHA13, PCDHA2, PCDHA3, PCDHA4, PCDHA5, PCDHA6, PCDHA7, PCDHA8, PCDHA9, PCDHAC1, PCDHB10, PCDHB12, PCDHB13, PCDHB15, PCDHB3, PCDHB5, PCDHB7, PCDHGB2, PCGF6, PCLO, PCMTD1, PDCD11, PDCL2, PDXDC1, PEBP1, PFDN1, PFKFB4, PFKL, PGAP1, PGBD1, PI4KB, PIPOX, PLCB3, PLCL1, PLEKHB1, PLGLB1, POC1A, POGZ, POLR1E, POLR3H, POP5, POU2F2, POU5F2, PPP1R16B, PPP6C, PPTC7, PRKAR2A, PROX2, PRR16, PRRG4, PRSS16, PSMB4, PSMB7, PSMC3, PSORS1C1, PSORS1C2, PTBP2, PTCH1, PTGIS, PTPMT1, PTPRJ, PURA, QARS1, QNG1, QRICH1, RAB27B, RAB3B, RABEPK, RABGAP1, RAD9B, RALGPS1, RANGAP1, RAPSN, RARRES1, RASGRP1, RBFOX1, RBM26, RBM46, RBM6, RBMS3, RCC1L, RCN1, RCOR1, REEP1, RERE, RFC5, RFTN2, RHOA, RILPL1, RNF10, RNF103, RNF103-CHMP3, RNF123, RNF34, RPRD1B, RPS6KL1, RSRC1, RTN1, RXFP2, RYBP, SAMD3, SAMD5, SCAI, SCN4B, SCRN3, SDK1, SELENBP1, SELENOH, SEMA3G, SEMA6D, SERPING1, SF3B1, SFMBT1, SFXN2, SGCZ, SGIP1, SHISA5, SHISA9, SHOX2, SIM1, SLC12A5, SLC17A3, SLC25A17, SLC25A20, SLC26A7, SLC29A3, SLC30A9, SLC32A1, SLC39A13, SLC43A1, SLC45A1, SLC4A9, SLIT1, SNORC, SNX29, SORCS3, SOX5, SOX6, SPCS1, SPI1, SPPL3, SPRY2, SRA1, SRD5A3, ST13, STARD6, STAU1, STK24, STRBP, STX1A, SUDS3, SYNE2, TAOK3, TBCA, TCAIM, TCF19, TCF4, TCHP, TCTA, TCTN1, TENM2, TGFA, TGM4, THSD7A, TIMM10, TKT, TLR4, TMA7, TMCO5A, TMCO6, TMEM106B, TMEM107, TMEM161B, TMEM165, TMEM200A, TMEM258, TMEM270, TMEM33, TMEM42, TMEM89, TMPRSS5, TMX2, TNFRSF13C, TNNI3K, TNR, TOPAZ1, TOX, TRAF3, TREX1, TRIAP1, TRMT61A, TSHZ2, TSKU, TTC12, TXNDC12, TYR, UBE2D2, UBE4A, UCN2, UGGT2, UNC119B, UQCC5, UQCRC1, USP19, USP4, VAMP2, VARS2, VAX1, VDAC2, VEPH1, VPS29, VRK2, VSIG10, VWA7, VWC2L, VWDE, WBP1L, WBP2NL, WDR38, WDR55, WDR6, WDR82, XPNPEP3, XRCC3, XRCC6, YLPM1, YPEL4, ZBTB12, ZBTB20, ZBTB34, ZC3H7B, ZCCHC7, ZDHHC21, ZDHHC5, ZFHX4, ZFYVE21, ZKSCAN3, ZKSCAN4, ZKSCAN7, ZKSCAN8, ZMAT2, ZMYND8, ZNF165, ZNF184, ZNF197, ZNF317, ZNF322, ZNF35, ZNF391, ZNF408, ZNF445, ZNF501, ZNF502, ZNF574, ZNF589, ZNF638, ZNF660, ZNF684, ZNF852, ZSCAN16, ZSCAN26, ZSCAN31, ZSCAN9, ZYG11B
Column: 41588_2023_1596_MOESM4_ESM.xlsx-ST12_Significant_Genes_combine-Supplementary_Table_12_Genes_prioritisation_combining_FUMA_MAGMA_Hi-C_MAGMA_and_TWAS

Genes (712): AADAT, ABCA12, ABHD11, ABHD16A, ABT1, ACADS, ACO2, ACP2, ACTR5, ACVR1B, ACYP1, ADARB1, ADAT2, ADGRD2, ADSL, AGBL2, AGBL4, AIG1, AKAP9, AMBRA1, AMN, AMT, ANGPTL2, ANKHD1, ANKHD1-EIF4EBP3, ANKK1, ANKRD13A, ANKRD44, APBB3, ARB2A, AREL1, ARFGAP2, ARHGAP9, ARIH2, ARL14EP, ARL17A, ARL3, ARPC3, ARPC5L, AS3MT, ASCC3, ASIC2, ASTN1, ASTN2, ATAT1, ATG16L1, ATP13A4, ATP2A2, ATP5MK, ATP6V1G2, ATXN1, B3GLCT, BAG5, BAG6, BAIAP2, BAK1, BEND4, BMERB1, BOLL, BORCS7, BRINP2, BSN, BTBD18, BTN1A1, BTN2A1, BTN2A2, BTN3A1, BTN3A2, BTN3A3, C12orf43, C1QTNF4, C2orf66, C3orf62, C4B, C6orf15, CABP1, CACNA1E, CACNA2D1, CALHM2, CAMKK2, CC2D1B, CC2D2A, CCDC71, CCDC73, CCDC92, CCHCR1, CD14, CD276, CD40, CD8A, CDC42BPB, CDCA7, CDH13, CDH22, CDH9, CDSN, CELF1, CELF2, CELF4, CELSR3, CENPM, CES5A, CHADL, CHD6, CHMP3, CIAO2A, CIMIP7, CIRSR, CKAP5, CKB, CLOCK, CLP1, CNMD, CNNM2, CNOT12, CNTF, CNTLN, CNTN5, CNTNAP5, COA8, COL7A1, COP1, COQ10B, COQ5, COQ8A, CRB1, CRH, CSDC2, CSTPP1, CTDP1, CTNNA3, CTNND1, CTSC, CTTNBP2, CXXC5, CYP17A1, CYP2D6, CYP7B1, CYSTM1, DAAM1, DAG1, DAGLA, DALRD3, DAND5, DCAF4L1, DCC, DCDC1, DCDC2, DDAH2, DDB2, DDR1, DDX27, DDX39B, DDX6, DENND1A, DENND1B, DEPDC7, DESI1, DGKZ, DLST, DNAH1, DNAJC24, DND1, DRD2, DYNLL1, DYNLT5, DYSF, DZIP1, DZIP3, EFHD1, EIF3M, EIF4EBP3, EIF4H, EIF5, ELAVL2, ELAVL4, ELP4, EMILIN3, EP300, EPS15, ERBB4, ESR1, ESR2, ETFDH, EVX2, EXOC3L4, EYA2, F2, FADS1, FADS2, FADS3, FAHD2B, FAM110B, FAM120A, FAM120AOS, FAM180B, FAM220A, FANCL, FARP1, FBXL17, FBXO10, FCF1, FEN1, FES, FHIT, FLOT1, FNBP4, FOLH1, FRAT2, FURIN, GALNT2, GATC, GFM1, GIGYF2, GIT2, GKAP1, GLIS3, GLT8D1, GLTP, GLYCTK, GMPPB, GNAO1, GNE, GNL3, GOLGA1, GPC6, GPN3, GPR155, GPR26, GPX1, GRIA1, GRIK2, GRIK5, GRK4, GRM5, GRM8, GSDME, GTF2H4, GTF2IRD1, GUCA1C, H1-5, H2AC11, H2AC12, H2AC13, H2AC14, H2AC15, H2AC16, H2AC17, H2AC6, H2BC11, H2BC12, H2BC13, H2BC14, H2BC15, H2BC17, H2BC6, H2BC7, H3C10, H3C11, H3C12, H3C2, H4C11, H4C12, H4C13, H4C4, H4C9, HACE1, HARS1, HARS2, HBEGF, HFE, HLA-B, HLA-C, HMGN4, HOXD11, HOXD12, HOXD13, HS6ST3, HSDL2, HSPA2, HSPD1, HSPE1, HSPE1-MOB4, HTT, HVCN1, HYAL3, IER3, IFT81, IGIP, IGSF6, IHO1, IK, IMMT, INA, INAFM1, INPP5B, INSYN1, KBTBD4, KCNG2, KCNJ13, KDM3A, KDM4B, KDM6B, KIAA0825, KIAA1143, KIF15, KIF26A, KLC1, KLF7, KLHDC8B, KMT2A, L3MBTL2, LAMB2, LHX2, LIN28B, LIN52, LMTK1, LNPK, LPIN3, LPXN, LRFN5, LRP1B, LRP4, LRPAP1, LRRC53, LSAMP, LST1, LUZP2, LXN, LY6G5C, LY6G6C, MAD1L1, MADD, MAFK, MAML3, MANEA, MARK3, MARS2, MCEE, MCHR1, MCHR2, MCTP1, MED19, MEF2C, MEI1, MELK, METTL9, MFAP3L, MICA, MICB, MIER1, MINDY4B, MLEC, MLF1, MLH3, MMAB, MOB4, MPIG6B, MPPED2, MR1, MRM2, MRPS33, MRTFA, MSANTD1, MSH5, MSI1, MST1, MTCH2, MTCL2, MTHFD1, MYBPC3, MYH15, MYO18A, MYRF, MYT1L, MZB1, NAA11, NAGA, NCKIPSD, NCOA5, NCOR2, NDFIP2, NDUFA2, NDUFAF3, NDUFS3, NEGR1, NEK4, NEK6, NFIX, NFKBIL1, NGEF, NICN1, NISCH, NKAPL, NOLC1, NOX4, NPIPA1, NPIPA2, NPIPA5, NPIPB4, NR1H3, NR2F1, NR3C1, NR5A1, NRDC, NRG2, NRXN1, NT5C2, NT5DC2, NTRK2, NUFIP2, NUP160, OLA1, OLFM4, OPA1, OPALIN, OR12D3, OR2B2, OR2B8, OR4B1, OR4C3, OR4C5, OR4S1, OR4X1, OR5AK2, OR5B17, OR9Q1, OTOA, OTX2, P2RX4, P2RX7, P4HTM, PACRG, PACSIN3, PALS2, PARK7, PARN, PAX5, PAX6, PBRM1, PBX3, PCDH8, PCDH9, PCDHA1, PCDHA10, PCDHA11, PCDHA12, PCDHA13, PCDHA2, PCDHA3, PCDHA4, PCDHA5, PCDHA6, PCDHA7, PCDHA8, PCDHA9, PCDHAC1, PCDHB10, PCDHB12, PCDHB13, PCDHB15, PCDHB3, PCDHB5, PCDHB7, PCDHGB2, PCGF6, PCLO, PCMTD1, PDCD11, PDCL2, PDXDC1, PEBP1, PFDN1, PFKFB4, PFKL, PGAP1, PGBD1, PI4KB, PIPOX, PLCB3, PLCL1, PLEKHB1, PLGLB1, POC1A, POGZ, POLR1E, POLR3H, POP5, POU2F2, POU5F2, PPP1R16B, PPP6C, PPTC7, PRKAR2A, PROX2, PRR16, PRRG4, PRSS16, PSG1, PSMB4, PSMB7, PSMC3, PSORS1C1, PSORS1C2, PTBP2, PTCH1, PTGIS, PTPMT1, PTPRJ, PURA, QARS1, QNG1, QRICH1, RAB27B, RAB3B, RABEPK, RABGAP1, RAD9B, RALGPS1, RANGAP1, RAPSN, RARRES1, RASGRP1, RBFOX1, RBM26, RBM46, RBM6, RBMS3, RCC1L, RCN1, RCOR1, REEP1, RERE, RFC5, RFTN2, RHOA, RILPL1, RNF10, RNF103, RNF103-CHMP3, RNF123, RNF34, RPRD1B, RPS6KL1, RSRC1, RTN1, RXFP2, RYBP, SAMD3, SAMD5, SCAI, SCN4B, SCRN3, SDK1, SELENBP1, SELENOH, SEMA3G, SEMA6D, SERPING1, SF3B1, SFMBT1, SFXN2, SGCZ, SGIP1, SHISA5, SHISA9, SHOX2, SIM1, SLC12A5, SLC17A3, SLC25A17, SLC25A20, SLC26A7, SLC29A3, SLC30A9, SLC32A1, SLC39A13, SLC43A1, SLC45A1, SLC4A9, SLIT1, SNORC, SNX29, SORCS3, SOX5, SOX6, SPCS1, SPI1, SPPL3, SPRY2, SRA1, SRD5A3, ST13, STARD6, STAU1, STK24, STRBP, STX1A, SUDS3, SYNE2, TAOK3, TBCA, TCAIM, TCF19, TCF4, TCHP, TCTA, TCTN1, TENM2, TGFA, TGM4, THSD7A, TIMM10, TKT, TLR4, TMA7, TMCO5A, TMCO6, TMEM106B, TMEM107, TMEM161B, TMEM165, TMEM200A, TMEM258, TMEM270, TMEM33, TMEM42, TMEM89, TMPRSS5, TMX2, TNFRSF13C, TNNI3K, TNR, TOPAZ1, TOX, TRAF3, TREX1, TRIAP1, TRMT61A, TSHZ2, TSKU, TTC12, TXNDC12, TYR, UBE2D2, UBE4A, UCN2, UGGT2, UNC119B, UQCC5, UQCRC1, USP19, USP4, VAMP2, VARS2, VAX1, VDAC2, VEPH1, VPS29, VRK2, VSIG10, VWA7, VWC2L, VWDE, WBP1L, WBP2NL, WDR38, WDR55, WDR6, WDR82, XPNPEP3, XRCC3, XRCC6, YLPM1, YPEL4, ZBTB12, ZBTB20, ZBTB34, ZC3H7B, ZCCHC7, ZDHHC21, ZDHHC5, ZFHX4, ZFYVE21, ZKSCAN3, ZKSCAN4, ZKSCAN7, ZKSCAN8, ZMAT2, ZMYND8, ZNF165, ZNF184, ZNF197, ZNF317, ZNF322, ZNF35, ZNF391, ZNF408, ZNF445, ZNF501, ZNF502, ZNF574, ZNF589, ZNF638, ZNF660, ZNF684, ZNF852, ZSCAN16, ZSCAN26, ZSCAN31, ZSCAN9, ZYG11B
Column: 41588_2023_1596_MOESM4_ESM.xlsx-ST12_Significant_Genes_combine-Unnamed_1

Genes (420): ABT1, ACADS, ACO2, ACTR1A, ACVR1B, ACVRL1, ADAD1, ADARB1, AGBL4, AMT, ANGPTL2, ANKK1, ANKRD13A, ANKRD44, ARB2A, AREL1, ARFGEF2, ARL3, ARPC3, AS3MT, ASCC3, ASIC2, ASXL3, ATP23, ATP2A2, AURKB, AVL9, B3GLCT, B4GALNT4, BAG5, BAK1, BEND4, BHLHE22, BLTP1, BOLL, BORCS6, BSN, BTBD18, BTN1A1, BTN2A1, BTN2A2, BTN3A1, BTN3A2, BTN3A3, C1orf53, C3orf62, CABP1, CACNA1E, CARMIL1, CCDC71, CCDC73, CCSER1, CD276, CD40, CDH13, CELF4, CHADL, CHD6, CHMP3, CIBAR1, CIMIP7, CIRSR, CLP1, CNOT4, CNTF, CNTLN, COMTD1, COP1, COQ10B, CRB1, CSDC2, CSE1L, CTC1, CTNND1, CTTNBP2, CYP2D6, CYP7B1, DAG1, DAGLA, DALRD3, DCAF4L1, DCC, DCDC1, DDX27, DDX6, DENND1A, DENND1B, DIMT1, DLST, DND1, DRD2, DUSP13B, DYSF, EEF1AKMT3, EFHD1, EHBP1L1, EIF3M, ELAVL2, ELAVL4, ELP4, EMILIN3, ENTREP2, EP300, ERBB4, ESR1, ESR2, EYA2, FADS1, FADS2, FADS3, FAM120A, FAM120AOS, FAM89B, FARP1, FBXL22, FCF1, FEN1, FES, FHIT, FILIP1, FKBP9, FOXE3, FURIN, GALNT2, GALNT6, GATC, GIGYF2, GIT2, GLTP, GMPPB, GPM6A, GPN3, GPX1, GPX5, GPX6, GRK4, GRM5, H1-1, H1-2, H1-5, H2AC11, H2AC13, H2AC6, H2AC7, H2BC11, H2BC12, H2BC13, H2BC15, H2BC4, H2BC5, H3C12, H3C4, H4C11, HACE1, HARS1, HARS2, HERC1, HFE, HMGN4, HPR, HSPD1, HSPE1, HSPE1-MOB4, HTT, HVCN1, HYAL3, IFT81, IGSF6, IHO1, IK, IL2, IL21, INSYN1, ITPR3, KCNJ13, KCNK7, KDM3A, KIAA0825, KIAA1143, KIF15, KIF2A, KLC1, KLF7, KLHDC8B, L3MBTL2, LAMB2, LIN28B, LPIN3, LRFN5, LRP1B, LSAMP, LTBP3, LXN, MAD1L1, MAML3, MARS2, MED19, MEI1, METTL9, MLEC, MLF1, MMRN1, MOB4, MRM2, MSANTD1, MSRA, MST1, MTHFD1, MYO18A, MYO6, MYRF, NAA11, NAGA, NCKIPSD, NCOA5, NDUFA2, NEGR1, NFKBIZ, NGEF, NICN1, NKAIN2, NKAPL, NLGN1, NRDC, NRG1, NRXN1, NXPE3, OLFM4, OR12D3, OR14J1, OR2B2, OR2B3, OR2B6, OR2J1, OR2J2, OR2J3, OR2W1, OR5V1, OTOA, OTX2, P4HTM, PAX5, PAX6, PCDH9, PCDHA1, PCDHA10, PCDHA13, PCDHA2, PCDHA3, PCDHA4, PCDHA5, PCDHA6, PCDHA7, PCDHA8, PCDHA9, PCDHB13, PCLO, PCNP, PDZK1IP1, PER1, PFAS, PGBD1, PHF2, PIPOX, PLCG1, PLCL1, PLGLB1, PMFBP1, POLR3H, POM121L2, POP5, POU5F2, PPTC7, PRKAR2A, PRKCD, PROX2, PRRG4, PRSS16, PTCH1, QARS1, QRICH1, QSER1, RAB27B, RAB3B, RAD9B, RALGPS1, RANGAP1, RARRES1, RASGRP1, RBFOX1, RCN1, REEP1, RERE, RFTN2, RHOA, RNF103, RNF103-CHMP3, RNF123, RP9, RPS6KL1, RSRC1, RTN1, SAMD3, SAMD5, SAMD8, SCAND3, SCGN, SCYL1, SELENOH, SEMA6D, SENP6, SENP7, SF3B1, SFXN2, SGCZ, SHANK2, SHISA9, SHOX2, SLC12A5, SLC17A1, SLC17A2, SLC17A3, SLC17A4, SLC25A17, SLC30A9, SLC43A1, SLC68A1, SNORC, SORCS3, SOX5, SPPL3, SRA1, STAU1, STIL, STK24, STMP1, SUFU, SYNE2, SYNGAP1, SYVN1, TAL1, TAMALIN, TANK, TCAIM, TCF4, TCHP, TCTA, TCTN1, TENM2, TGM4, TIMM10, TKT, TMA7, TMCO6, TMEM106B, TMEM107, TMEM161B, TMEM200A, TMEM258, TMEM33, TMEM42, TMX2, TNFRSF13C, TREX1, TRIM27, TRIM38, TRIM8, TRMT10C, TSFM, TSPAN31, TTC12, UNC119B, UQCC2, USP19, USP3, USP4, VAMP2, VDAC2, VRK2, WBP2NL, WDR55, WDR6, YLPM1, YPEL4, ZBTB34, ZC3H7B, ZCCHC7, ZDHHC21, ZDHHC5, ZFHX4, ZKSCAN3, ZKSCAN4, ZKSCAN7, ZKSCAN8, ZMAT2, ZMYND8, ZNF165, ZNF184, ZNF19, ZNF197, ZNF311, ZNF322, ZNF35, ZNF391, ZNF445, ZNF501, ZNF502, ZNF536, ZNF589, ZNF638, ZNF660, ZNF804A, ZNF852, ZNFX1, ZNRD2, ZSCAN12, ZSCAN16, ZSCAN23, ZSCAN31, ZSCAN9
Column: 41588_2023_1596_MOESM4_ESM.xlsx-ST13_FUMA_gene_annotations-Supplementary_Table_13_Genes_based_on_FUMA_positional_and_eQTL_mapping

Genes (439): ABT1, ACADS, ACO2, ACTR1A, ACVR1B, ACVRL1, ADAD1, ADARB1, AGBL4, AMT, ANGPTL2, ANKK1, ANKRD13A, ANKRD44, ARB2A, AREL1, ARFGEF2, ARL3, ARPC3, AS3MT, ASCC3, ASIC2, ASXL3, ATP23, ATP2A2, AURKB, AVL9, B3GLCT, B4GALNT4, BAG5, BAK1, BEND4, BHLHE22, BLTP1, BOLL, BORCS6, BSN, BTBD18, BTN1A1, BTN2A1, BTN2A2, BTN3A1, BTN3A2, BTN3A3, C1orf53, C3orf62, CABP1, CACNA1E, CARMIL1, CCDC71, CCDC73, CCSER1, CD276, CD40, CDH13, CELF4, CHADL, CHD6, CHMP3, CIBAR1, CIMIP7, CIRSR, CLP1, CNOT4, CNTF, CNTLN, COMTD1, COP1, COQ10B, CRB1, CSDC2, CSE1L, CTC1, CTNND1, CTTNBP2, CYP2D6, CYP7B1, DAG1, DAGLA, DALRD3, DCAF4L1, DCC, DCDC1, DDX27, DDX6, DENND1A, DENND1B, DIMT1, DLST, DND1, DRD2, DYSF, EEF1AKMT3, EFHD1, EHBP1L1, EIF3M, ELAVL2, ELAVL4, ELP4, EMILIN3, ENTREP2, EP300, ERBB4, ESR1, ESR2, EYA2, FADS1, FADS2, FADS3, FAM120A, FAM120AOS, FAM89B, FARP1, FBXL22, FCF1, FEN1, FES, FHIT, FILIP1, FKBP9, FOXE3, FURIN, GALNT2, GALNT6, GATC, GIGYF2, GIT2, GLTP, GMPPB, GPM6A, GPN3, GPX1, GPX5, GPX6, GRK4, GRM5, H1-1, H1-2, H1-5, H2AC11, H2AC12, H2AC13, H2AC14, H2AC15, H2AC16, H2AC17, H2AC4, H2AC6, H2AC7, H2BC11, H2BC12, H2BC13, H2BC14, H2BC15, H2BC17, H2BC3, H2BC5, H3C1, H3C10, H3C11, H3C12, H3C2, H3C3, H3C4, H3C8, H4C1, H4C11, H4C12, H4C13, H4C2, H4C4, H4C5, H4C9, HACE1, HARS1, HARS2, HERC1, HFE, HMGN4, HPR, HSPD1, HSPE1, HSPE1-MOB4, HTT, HVCN1, HYAL3, IFT81, IGSF6, IHO1, IK, IL2, IL21, INSYN1, ITPR3, KCNJ13, KCNK7, KDM3A, KIAA0825, KIAA1143, KIF15, KIF2A, KLC1, KLF7, KLHDC8B, L3MBTL2, LAMB2, LIN28B, LPIN3, LRFN5, LRP1B, LSAMP, LTBP3, LXN, MAD1L1, MAML3, MARS2, MED19, MEI1, METTL9, MLEC, MLF1, MMRN1, MOB4, MRM2, MSANTD1, MSRA, MST1, MTHFD1, MYO18A, MYO6, MYRF, NAA11, NAGA, NCKIPSD, NCOA5, NDUFA2, NEGR1, NFKBIZ, NGEF, NICN1, NKAIN2, NKAPL, NLGN1, NRDC, NRG1, NRXN1, NXPE3, OLFM4, OR12D3, OR14J1, OR2B2, OR2B3, OR2B6, OR2J1, OR2J2, OR2J3, OR2W1, OR5V1, OTOA, OTX2, P4HTM, PAX5, PAX6, PCDH9, PCDHA1, PCDHA10, PCDHA13, PCDHA2, PCDHA3, PCDHA4, PCDHA5, PCDHA6, PCDHA7, PCDHA8, PCDHA9, PCDHB13, PCLO, PCNP, PDZK1IP1, PER1, PFAS, PGBD1, PHF2, PIPOX, PLCG1, PLCL1, PLGLB1, PMFBP1, POLR3H, POM121L2, POP5, POU5F2, PPTC7, PRKAR2A, PRKCD, PROX2, PRRG4, PRSS16, PTCH1, QRICH1, QSER1, RAB27B, RAB3B, RAD9B, RALGPS1, RANGAP1, RARRES1, RASGRP1, RBFOX1, RCN1, REEP1, RERE, RFTN2, RHOA, RNF103, RNF103-CHMP3, RNF123, RP9, RPS6KL1, RSRC1, RTN1, SAMD3, SAMD5, SAMD8, SCAND3, SCGN, SCYL1, SELENOH, SEMA6D, SENP6, SENP7, SF3B1, SFXN2, SGCZ, SHANK2, SHISA9, SHOX2, SLC12A5, SLC17A1, SLC17A2, SLC17A3, SLC17A4, SLC25A17, SLC30A9, SLC43A1, SLC68A1, SNORC, SORCS3, SOX5, SPPL3, SRA1, STAU1, STIL, STK24, STMP1, SUFU, SYNE2, SYNGAP1, SYVN1, TAL1, TAMALIN, TANK, TCAIM, TCF4, TCHP, TCTA, TCTN1, TENM2, TGM4, TIMM10, TKT, TMA7, TMCO6, TMEM106B, TMEM107, TMEM161B, TMEM200A, TMEM258, TMEM33, TMEM42, TMX2, TNFRSF13C, TREX1, TRIM27, TRIM38, TRIM8, TRMT10C, TSFM, TSPAN31, TTC12, UNC119B, UQCC2, USP19, USP3, USP4, VAMP2, VDAC2, VRK2, WBP2NL, WDR55, WDR6, YLPM1, YPEL4, ZBTB34, ZC3H7B, ZCCHC7, ZDHHC21, ZDHHC5, ZFHX4, ZKSCAN3, ZKSCAN4, ZKSCAN7, ZKSCAN8, ZMAT2, ZMYND8, ZNF165, ZNF184, ZNF19, ZNF197, ZNF311, ZNF322, ZNF35, ZNF391, ZNF445, ZNF501, ZNF502, ZNF536, ZNF589, ZNF638, ZNF660, ZNF804A, ZNF852, ZNFX1, ZNRD2, ZSCAN12, ZSCAN16, ZSCAN23, ZSCAN31, ZSCAN9
Column: 41588_2023_1596_MOESM4_ESM.xlsx-ST13_FUMA_gene_annotations-Unnamed_1

Genes (440): ABT1, ACADS, ACO2, ACTR1A, ACVR1B, ACVRL1, ADAD1, ADARB1, AGBL4, AMT, ANGPTL2, ANKK1, ANKRD13A, ANKRD44, ARB2A, AREL1, ARFGEF2, ARL3, ARPC3, AS3MT, ASCC3, ASIC2, ASXL3, ATP23, ATP2A2, AURKB, AVL9, B3GLCT, B4GALNT4, BAG5, BAK1, BEND4, BHLHE22, BLTP1, BOLL, BORCS6, BSN, BTBD18, BTN1A1, BTN2A1, BTN2A2, BTN3A1, BTN3A2, BTN3A3, C1orf53, C3orf62, CABP1, CACNA1E, CARMIL1, CCDC71, CCDC73, CCSER1, CD276, CD40, CDH13, CELF4, CHADL, CHD6, CHMP3, CIBAR1, CIMIP7, CIRSR, CLP1, CNOT4, CNTF, CNTLN, COMTD1, COP1, COQ10B, CRB1, CSDC2, CSE1L, CTC1, CTNND1, CTTNBP2, CYP2D6, CYP7B1, DAG1, DAGLA, DALRD3, DCAF4L1, DCC, DCDC1, DDX27, DDX6, DENND1A, DENND1B, DIMT1, DLST, DND1, DRD2, DYSF, EEF1AKMT3, EFHD1, EHBP1L1, EIF3M, ELAVL2, ELAVL4, ELP4, EMILIN3, ENTREP2, EP300, ERBB4, ESR1, ESR2, EYA2, FADS1, FADS2, FADS3, FAM120A, FAM120AOS, FAM89B, FARP1, FBXL22, FCF1, FEN1, FES, FHIT, FILIP1, FKBP9, FNDC3A, FOXE3, FURIN, GALNT2, GALNT6, GATC, GIGYF2, GIT2, GLTP, GMPPB, GPM6A, GPN3, GPX1, GPX5, GPX6, GRK4, GRM5, H1-1, H1-2, H1-5, H2AC11, H2AC12, H2AC13, H2AC14, H2AC15, H2AC16, H2AC17, H2AC4, H2AC6, H2AC7, H2BC11, H2BC12, H2BC13, H2BC14, H2BC15, H2BC17, H2BC3, H2BC5, H3C1, H3C10, H3C11, H3C12, H3C2, H3C3, H3C4, H3C8, H4C1, H4C11, H4C12, H4C13, H4C2, H4C4, H4C5, H4C9, HACE1, HARS1, HARS2, HERC1, HFE, HMGN4, HPR, HSPD1, HSPE1, HSPE1-MOB4, HTT, HVCN1, HYAL3, IFT81, IGSF6, IHO1, IK, IL2, IL21, INSYN1, ITPR3, KCNJ13, KCNK7, KDM3A, KIAA0825, KIAA1143, KIF15, KIF2A, KLC1, KLF7, KLHDC8B, L3MBTL2, LAMB2, LIN28B, LPIN3, LRFN5, LRP1B, LSAMP, LTBP3, LXN, MAD1L1, MAML3, MARS2, MED19, MEI1, METTL9, MLEC, MLF1, MMRN1, MOB4, MRM2, MSANTD1, MSRA, MST1, MTHFD1, MYO18A, MYO6, MYRF, NAA11, NAGA, NCKIPSD, NCOA5, NDUFA2, NEGR1, NFKBIZ, NGEF, NICN1, NKAIN2, NKAPL, NLGN1, NRDC, NRG1, NRXN1, NXPE3, OLFM4, OR12D3, OR14J1, OR2B2, OR2B3, OR2B6, OR2J1, OR2J2, OR2J3, OR2W1, OR5V1, OTOA, OTX2, P4HTM, PAX5, PAX6, PCDH9, PCDHA1, PCDHA10, PCDHA13, PCDHA2, PCDHA3, PCDHA4, PCDHA5, PCDHA6, PCDHA7, PCDHA8, PCDHA9, PCDHB13, PCLO, PCNP, PDZK1IP1, PER1, PFAS, PGBD1, PHF2, PIPOX, PLCG1, PLCL1, PLGLB1, PMFBP1, POLR3H, POM121L2, POP5, POU5F2, PPTC7, PRKAR2A, PRKCD, PROX2, PRRG4, PRSS16, PTCH1, QRICH1, QSER1, RAB27B, RAB3B, RAD9B, RALGPS1, RANGAP1, RARRES1, RASGRP1, RBFOX1, RCN1, REEP1, RERE, RFTN2, RHOA, RNF103, RNF103-CHMP3, RNF123, RP9, RPS6KL1, RSRC1, RTN1, SAMD3, SAMD5, SAMD8, SCAND3, SCGN, SCYL1, SELENOH, SEMA6D, SENP6, SENP7, SF3B1, SFXN2, SGCZ, SHANK2, SHISA9, SHOX2, SLC12A5, SLC17A1, SLC17A2, SLC17A3, SLC17A4, SLC25A17, SLC30A9, SLC43A1, SLC68A1, SNORC, SORCS3, SOX5, SPPL3, SRA1, STAU1, STIL, STK24, STMP1, SUFU, SYNE2, SYNGAP1, SYVN1, TAL1, TAMALIN, TANK, TCAIM, TCF4, TCHP, TCTA, TCTN1, TENM2, TGM4, TIMM10, TKT, TMA7, TMCO6, TMEM106B, TMEM107, TMEM161B, TMEM200A, TMEM258, TMEM33, TMEM42, TMX2, TNFRSF13C, TREX1, TRIM27, TRIM38, TRIM8, TRMT10C, TSFM, TSPAN31, TTC12, UNC119B, UQCC2, USP19, USP3, USP4, VAMP2, VDAC2, VRK2, WBP2NL, WDR55, WDR6, YLPM1, YPEL4, ZBTB34, ZC3H7B, ZCCHC7, ZDHHC21, ZDHHC5, ZFHX4, ZKSCAN3, ZKSCAN4, ZKSCAN7, ZKSCAN8, ZMAT2, ZMYND8, ZNF165, ZNF184, ZNF19, ZNF197, ZNF311, ZNF322, ZNF35, ZNF391, ZNF445, ZNF501, ZNF502, ZNF536, ZNF589, ZNF638, ZNF660, ZNF804A, ZNF852, ZNFX1, ZNRD2, ZSCAN12, ZSCAN16, ZSCAN23, ZSCAN31, ZSCAN9
Column: 41588_2023_1596_MOESM4_ESM.xlsx-ST13_FUMA_gene_annotations-Unnamed_8

Paper: PMC10864182
